Paper: PMC10652123 (part 3 of 4)
Source: Rummagene, which extracts columns of genes from supplementary tables. Genes are given as human symbols even where the study used another organism, and not in the table's order.

Column: mmc2.xlsx-S24-Supplementary_Table_S24_Downstreamer_co-regulation_Z_scores_for_European-ancestry_adiponectin-associated_variants
Caption: participant characteristics, genotype and phenotype information, quality control, and imputation can be found in **Table S1**  Tables S1–S42
Genes (283): ABCB9 ABCC10 ABLIM1 ACADVL ACAP1 ACKR5 ADIPOQ ADRB1 AFAP1L2 AHSG ALAS1 ALOX12 ANKRD52 ANKUB1 APOF ARL15 ARL6IP4 ASGR1 ASGR2 ATMIN ATP1B2 ATP5F1B ATP6V0A2 B3GNT4 BACC1 BAP1 BAZ2A BCL6B BCL7A BCO1 C16orf46 CALCA CALCB CAPN11 CASP7 CCDC186 CCDC62 CCDC92 CD68 CDH13 CDK2AP1 CEBPA CEBPG CENPN CEP89 CFAP251 CHRNB1 CHST8 CLDN7 CLEC10A CLIP1 CMC2 CMIP CNPY2 COPB1 COQ10A CRIP3 CRYGS CS CTDNEP1 CYP2R1 DCLRE1A DDX55 DENR DGKG DIABLO DLG4 DLK2 DNAH1 DNAH10 DNAH2 DNAJB11 DRC5 DVL2 EFNB3 EIF2A EIF2B1 EIF4A1 EIF4A2 EIF5A ELP5 EPRS1 ERBB3 ERICH6 ESYT1 FAAP24 FAM13A FETUB FGF11 FXR2 GABARAP GAN GCSH GLS2 GLT8D1 GLYCTK GNL3 GPATCH1 GPRIN3 GPS2 GTF2H3 GTPBP2 HABP2 HCAR1 HCAR2 HCAR3 HERC3 HERC5 HERC6 HIP1R HPD HRG HSD17B2 HSD17B6 HSP90AB1 HSPB3 IL23A IL31 INSC IRS1 ITIH1 ITIH3 ITIH4 KCTD11 KCTD15 KMT5A KNG1 KNTC1 LRP3 LRRC43 LRRC73 LYPLAL1 MAD2L1BP MASP1 MIP MLXIP MPDU1 MPHOSPH6 MPHOSPH9 MRPL14 MRPS18A MTRFR MUSTN1 MYL6 MYL6B MYO1A NABP2 NACA NAP1L5 NCOR2 NDUFS4 NEK4 NEURL4 NFKBIE NHLRC2 NISCH NLGN2 NRAP NSMCE2 NT5DC2 OGFOD2 PA2G4 PAN2 PBRM1 PDE3A PDE3B PEPD PFN2 PHF23 PHF7 PIGY PITPNM2 PLCG2 PLEKHS1 PLSCR3 POLH POLR1C POLR2A PPM1M PRIM1 PRKCD PSMA1 PSMD9 PTGES3 PYURF RBMS2 RDH16 RFC4 RFT1 RHPN2 RILPL1 RILPL2 RNASEK RNF13 RNF41 RPL39L RPL41 RRAS2 RSPH9 RSRC2 RTP1 RTP4 SAT2 SBNO1 SDR42E1 SDR9C7 SELENOT SEMA3G SENP3 SERP1 SFMBT1 SHBG SIAH2 SLC16A11 SLC16A13 SLC22A7 SLC29A1 SLC2A4 SLC30A10 SLC35B2 SLC35G6 SLC39A5 SLC7A10 SLCO1B3 SLCO1B3-SLCO1B7 SLCO1C1 SMARCC2 SNRNP35 SOX15 SPCS1 SPEM1 SPEM2 SPRYD4 SQLE ST6GAL1 STAB1 STAT2 STIMATE STIMATE-MUSTN1 TAC3 TBCCD1 TCTN2 TDRD1 TEKT1 TIGD2 TIMELESS TJAP1 TKT TLR9 TMED2 TMEM102 TMEM151B TMEM256 TMEM63B TMEM95 TNFSF12 TNFSF12-TNFSF13 TNFSF13 TNK1 TNNC1 TP53 TRIB1 TSC22D2 TWF2 UQCC5 VEGFA VPS33A VPS37B VWA2 WASHC5 WDR82 WDR88 WRAP53 XPO5 YBX2 YIPF3 ZBTB39 ZBTB4 ZC3H10 ZCCHC8 ZNF318 ZNF572 ZNF664

Column: mmc2.xlsx-S24-Unnamed_1
Caption: participant characteristics, genotype and phenotype information, quality control, and imputation can be found in **Table S1**  Tables S1–S42
Genes (282): ABCB9 ABCC10 ABLIM1 ACADVL ACAP1 ACKR5 ADIPOQ ADRB1 AFAP1L2 AHSG ALAS1 ALOX12 ANKRD52 ANKUB1 APOF ARL15 ARL6IP4 ASGR1 ASGR2 ATMIN ATP1B2 ATP5F1B ATP6V0A2 B3GNT4 BACC1 BAP1 BAZ2A BCL6B BCL7A BCO1 C16orf46 CALCA CALCB CAPN11 CASP7 CCDC186 CCDC62 CCDC92 CD68 CDH13 CDK2AP1 CEBPA CEBPG CENPN CEP89 CFAP251 CHRNB1 CHST8 CLDN7 CLEC10A CLIP1 CMC2 CMIP CNPY2 COPB1 COQ10A CRIP3 CRYGS CS CTDNEP1 CYP2R1 DCLRE1A DDX55 DENR DGKG DIABLO DLG4 DLK2 DNAH1 DNAH10 DNAH2 DNAJB11 DRC5 DVL2 EFNB3 EIF2A EIF2B1 EIF4A1 EIF4A2 EIF5A ELP5 EPRS1 ERBB3 ERICH6 ESYT1 FAAP24 FAM13A FETUB FGF11 FXR2 GABARAP GAN GCSH GLS2 GLT8D1 GLYCTK GNL3 GPATCH1 GPRIN3 GPS2 GTF2H3 GTPBP2 HABP2 HCAR1 HCAR2 HCAR3 HERC3 HERC5 HERC6 HIP1R HPD HRG HSD17B2 HSD17B6 HSP90AB1 HSPB3 IL23A IL31 INSC IRS1 ITIH1 ITIH3 ITIH4 KCTD11 KCTD15 KMT5A KNG1 KNTC1 LRP3 LRRC43 LRRC73 LYPLAL1 MAD2L1BP MASP1 MIP MLXIP MPDU1 MPHOSPH6 MPHOSPH9 MRPL14 MRPS18A MTRFR MUSTN1 MYL6 MYL6B MYO1A NABP2 NACA NAP1L5 NCOR2 NDUFS4 NEK4 NEURL4 NFKBIE NHLRC2 NISCH NLGN2 NRAP NSMCE2 NT5DC2 OGFOD2 PA2G4 PAN2 PBRM1 PDE3A PDE3B PEPD PFN2 PHF23 PHF7 PIGY PITPNM2 PLCG2 PLEKHS1 POLH POLR1C POLR2A PPM1M PRIM1 PRKCD PSMA1 PSMD9 PTGES3 PYURF RBMS2 RDH16 RFC4 RFLNA RFT1 RHPN2 RILPL1 RILPL2 RNASEK RNF13 RNF41 RPL39L RPL41 RRAS2 RSPH9 RSRC2 RTP1 RTP4 SAT2 SBNO1 SDR42E1 SDR9C7 SELENOT SEMA3G SENP3 SERP1 SFMBT1 SHBG SIAH2 SLC16A11 SLC16A13 SLC22A7 SLC29A1 SLC2A4 SLC30A10 SLC35B2 SLC35G6 SLC39A5 SLC7A10 SLCO1B3 SLCO1C1 SMARCC2 SNRNP35 SOX15 SPCS1 SPEM1 SPEM2 SPRYD4 SQLE ST6GAL1 STAB1 STAT2 STIMATE STIMATE-MUSTN1 TAC3 TBCCD1 TCTN2 TDRD1 TEKT1 TIGD2 TIMELESS TJAP1 TKT TLR9 TMED2 TMEM102 TMEM151B TMEM256 TMEM63B TMEM95 TNFSF12 TNFSF12-TNFSF13 TNFSF13 TNK1 TNNC1 TP53 TRIB1 TSC22D2 TWF2 UQCC5 VEGFA VPS33A VPS37B VWA2 WASHC5 WDR82 WDR88 WRAP53 XPO5 YBX2 YIPF3 ZBTB39 ZBTB4 ZC3H10 ZCCHC8 ZNF318 ZNF572 ZNF664

Column: mmc2.xlsx-S25-Supplementary_Table_S25_Epimap_gene-enhance_link_scores_for_Cross-ancestry_adiponectin-associated_variants
Caption: participant characteristics, genotype and phenotype information, quality control, and imputation can be found in **Table S1**  Tables S1–S42
Genes (642): AACS AARS2 ABCB9 ABCC10 ABCG2 ABHD14A ABHD14B ABLIM1 ABTB3 ACADVL ACAP1 ACKR5 ACSL5 ACTR8 ACY1 ADIPOQ ADRB1 AEBP2 AFAP1L2 AGAP2 AGFG1 AHCYL1 AHSG AIPL1 AKNAD1 ALAS1 ALOX12 ALOX12B ALOX15B ALOXE3 ALX3 AMIGO1 AMPD2 ANKRD27 ANKRD52 APOF ARHGAP9 ARHGEF15 ARHGEF25 ARL15 ARL6IP4 ASCL4 ASGR1 ASGR2 ATE1 ATMIN ATP1B2 ATP23 ATP5F1B ATP6V0A2 ATXN7L2 AURKB AVIL B3GNT4 B4GALNT1 BACC1 BAG3 BAP1 BAZ2A BCL6 BCL6B BCL7A BCO1 BICRAL BLOC1S1 BORCS6 BPNT1 BRI3BP BTBD10 C16orf46 C1orf115 CACNA1D CALCA CALCB CAPN11 CASP7 CCDC186 CCDC62 CCDC92 CCL20 CCNO CD53 CD63 CD68 CDC20B CDC5L CDH13 CDK2 CDK2AP1 CDK4 CDYL2 CEBPA CEBPG CELSR2 CENPN CEP89 CEPT1 CFAP251 CFAP276 CHD3 CHDH CHI3L2 CHIA CHRNB1 CHST8 CIMAP3 CKAP4 CLCC1 CLDN7 CLEC10A CLIP1 CMC2 CMIP CMKLR1 CNKSR3 CNPY2 CNPY3 CNTROB COL4A3 COL4A4 COPB1 COQ10A COXFA4L2 CRIP3 CRY1 CRYGS CS CSF1 CTC1 CTDNEP1 CTDSP2 CUL7 CUL9 CYB561D1 CYB5D1 CYP27B1 CYP2R1 DAW1 DCAF1 DCLRE1A DCTN2 DDIT3 DDX55 DENND2D DENR DGKA DGKG DHX29 DHX37 DIABLO DLG4 DLK2 DNAH1 DNAH10 DNAH2 DNAJB11 DNAJC14 DNPH1 DPY19L3 DRAM2 DRC5 DSPP DTX3 DUSP7 DVL2 DYNLRB2 EEF1AKMT3 EEIG2 EFNB3 EIF2B1 EIF4A1 EIF4A2 EIF5A ELAPOR1 ELP5 EPRS1 EPS8L3 ERBB3 ESM1 ESYT1 ETV5 FAAP24 FAM13A FAR1 FBXO39 FBXO5 FETUB FGF11 FGFR2 FHIP2A FICD FNDC7 FST FXR2 GABARAP GAN GARRE1 GCSH GDF11 GLI1 GLS2 GLT8D1 GLYCTK GNAI3 GNAT2 GNL3 GNMT GOLT1B GPATCH1 GPI GPR61 GPR62 GPRIN3 GPS2 GPSM2 GPX8 GRM2 GSTM1 GSTM2 GSTM3 GSTM4 GSTM5 GTF2H3 GTPBP2 GUCY2D GYS2 GZMA GZMK HABP2 HCAR1 HCAR2 HCAR3 HENMT1 HERC3 HERC5 HERC6 HES7 HIP1R HPD HRG HSBP1 HSD17B11 HSD17B13 HSD17B2 HSD17B6 HSDL1 HSP90AB1 HSPB3 IAPP IARS2 IBSP IGF2BP2 IKZF4 IL17RB IL23A INHBC INHBE INPP5F INSC IPCEF1 IQCF1 IQCF2 IQCF3 IQCF5 IQCF6 IRS1 ISCU ITGA1 ITGA2 ITGA7 ITIH1 ITIH3 ITIH4 KCNA10 KCNA2 KCNA3 KCNAB3 KCNC4 KCNJ8 KCTD11 KCTD15 KDM6B KIAA0753 KIF5A KLC4 KLHDC3 KMT5A KNG1 KNTC1 KRABD2 LAMTOR5 LDHB LIPH LRATD2 LRIF1 LRP1 LRP3 LRRC43 LRRC73 LSM14A LYPLAL1 MAD2L1BP MANF MAP3K13 MARCHF9 MARK1 MARS1 MASP1 MBD6 MBTPS1 MCIDAS MCMBP MEA1 MED31 MEPE METTL1 MFF MIP MLXIP MLYCD MMP19 MMRN1 MOCS2 MORN3 MPDU1 MPHOSPH6 MPHOSPH9 MRPL14 MRPL2 MRPS18A MTARC1 MTARC2 MTERF2 MTREX MTRF1L MTRFR MTSS1 MUSTN1 MYBPHL MYCT1 MYH10 MYL6 MYL6B MYO1A NAA38 NAB2 NABP2 NACA NAP1L5 NCOR2 NDEL1 NDUFB9 NDUFS4 NECAB2 NEK4 NEMP1 NEURL4 NEUROD4 NFKBIE NHLRC2 NISCH NLGN2 NRAP NSMCE2 NSMCE4A NT5DC2 NUAK1 NUDT19 NUDT9 NXPH4 ODF4 OGFOD2 OPRM1 OR10A7 OR10P1 OR2AP1 OR6C1 OR6C2 OR6C3 OR6C4 OR6C6 OR6C65 OR6C68 OR6C70 OR6C74 OR6C75 OR9K2 ORMDL2 OS9 OSGIN1 OVGP1 PA2G4 PAN2 PARP3 PBRM1 PCBP4 PDCD2L PDCD5 PDE3A PDE3B PELO PEPD PER1 PEX39 PEX6 PFAS PHF23 PHF7 PIGY PIMREG PIP4K2C PITPNM2 PITPNM3 PKD2 PLCG2 PLEKHA5 PLEKHS1 PLPP4 PMEL POC1A POLH POLR1C POLR2A POLR3B PPM1K PPM1M PPP2R5D PRDM4 PRIM1 PRKCD PROK1 PRPF38B PRPH2 PSMA1 PSMA5 PSMD9 PSRC1 PTCRA PTGES3 PTK7 PWP1 PYM1 PYROXD1 PYURF R3HDM2 RAB3GAP2 RAB5B RAD54L2 RANGRF RBM15 RBMS2 RDH16 RDH5 RECQL RFC4 RFT1 RFX4 RGS10 RGS17 RGS9BP RHBDD1 RHOF RHPN2 RIC8B RILPL1 RILPL2 RNASEK RNF139 RNF222 RNF41 RPL26 RPL29 RPL39L RPL41 RPL7L1 RPS26 RRAS2 RRP15 RRP36 RRP9 RSPH9 RSRC2 RTP1 RTP2 RTP4 SARNP SARS1 SART3 SAT2 SBNO1 SCARB1 SCGB2B2 SDR42E1 SDR9C7 SEC23IP SELENOK SEMA3G SENP2 SENP3 SETD1B SFMBT1 SHBG SHMT2 SLC13A5 SLC16A11 SLC16A13 SLC16A4 SLC19A3 SLC22A7 SLC25A35 SLC29A1 SLC2A4 SLC30A10 SLC35B2 SLC35G6 SLC38A8 SLC39A5 SLC6A17 SLC7A10 SLC7A9 SLCO1A2 SLCO1B1 SLCO1B3 SLCO1B3-SLCO1B7 SLCO1C1 SMARCC2 SNCA SNRNP35 SNX18 SORT1 SOX15 SPARCL1 SPATS1 SPCS1 SPEM1 SPEM2 SPP1 SPRYD4 SPX SQLE SRF SST ST6GAL1 STAB1 STAC3 STAT2 STAT6 STIMATE STRIP1 STXBP3 SUOX SYNE1 SYPL2 TAC3 TAF13 TATDN1 TBCC TBCCD1 TCF7L2 TCP11L2 TCTN2 TDRD1 TDRD12 TECTB TEKT1 TEX264 TGFB2 TIAL1 TIGD2 TIMELESS TJAP1 TKT TLR9 TM4SF20 TMED2 TMEM102 TMEM107 TMEM119 TMEM120B TMEM151B TMEM167B TMEM256 TMEM263 TMEM41A TMEM63B TMEM65 TMEM88 TMEM95 TMT1B TNFSF12 TNFSF13 TNK1 TNNC1 TP53 TRA2B TRAPPC1 TRIB1 TRUB1 TSFM TSPAN31 TTBK1 TWF2 TXNDC17 TYW2 UBA2 UBC UBL4B UBR2 UQCC5 VAMP2 VEGFA VIP VPS33A VPS37B VTI1A VWA2 WASHC5 WDR11 WDR47 WDR77 WDR82 WDR88 WRAP53 WSCD1 WSCD2 WTIP XAF1 XPO5 YBX2 YIPF3 ZBTB39 ZBTB4 ZC3H10 ZCCHC8 ZDHHC6 ZNF181 ZNF302 ZNF318 ZNF507 ZNF572 ZNF599 ZNF664

Column: mmc2.xlsx-S26-Supplementary_Table_S26_Epimap_gene-enhance_link_scores_for_European-ancestry_adiponectin-associated_variants
Caption: participant characteristics, genotype and phenotype information, quality control, and imputation can be found in **Table S1**  Tables S1–S42
Genes (542): AACS AARS2 ABCB9 ABCC10 ABCG2 ABHD14A ABHD14B ABLIM1 ACADVL ACAP1 ACKR5 ACTR8 ACY1 ADIPOQ ADRB1 AEBP2 AFAP1L2 AGAP2 AGFG1 AHSG AIPL1 ALAS1 ALOX12 ALOX12B ALOX15B ALOXE3 ANAPC5 ANKRD27 ANKRD52 APOF ARHGAP9 ARHGEF15 ARHGEF25 ARL15 ARL6IP4 ASGR1 ASGR2 ATMIN ATP1B2 ATP23 ATP5F1B ATP6V0A2 AURKB AVIL B3GNT4 B4GALNT1 BACC1 BAP1 BAZ2A BCL6 BCL6B BCL7A BCO1 BICRAL BLOC1S1 BMAL1 BORCS6 BPNT1 BRI3BP BTBD10 C16orf46 C1orf115 CACNA1D CALCA CALCB CAMKK2 CAPN11 CASP7 CCDC186 CCDC42 CCDC62 CCDC92 CCNO CD63 CD68 CDC20B CDC5L CDH13 CDK2 CDK2AP1 CDK4 CDYL2 CEBPA CEBPG CENPN CEP89 CFAP251 CHD3 CHDH CHRNB1 CHST8 CLDN7 CLEC10A CLIP1 CMC2 CMIP CNPY2 CNPY3 CNTROB COL4A3 COL4A4 COPB1 COQ10A COXFA4L2 CRIP3 CRYGS CS CTC1 CTDNEP1 CTDSP2 CUL7 CUL9 CYB5D1 CYP27B1 CYP2R1 DCAF1 DCLRE1A DCTN2 DDIT3 DDX55 DENR DGKA DGKG DHX29 DHX37 DIABLO DLG4 DLK2 DNAH1 DNAH10 DNAH2 DNAJB11 DNAJC14 DNPH1 DOCK10 DPY19L3 DRC5 DSPP DTX3 DUSP7 DVL2 DYNLRB2 EEF1AKMT3 EFNB3 EIF2B1 EIF4A1 EIF4A2 EIF5A ELP5 EPRS1 ERBB3 ESM1 ESYT1 ETV5 FAAP24 FAM13A FAR1 FBXO39 FETUB FGF11 FST FXR2 GABARAP GAN GARRE1 GCSH GDF11 GLI1 GLS2 GLT8D1 GLYCTK GNL3 GNMT GOLT1B GPATCH1 GPI GPR62 GPRIN3 GPS2 GPX8 GRM2 GTF2H3 GTPBP2 GUCY2D GYS2 GZMA GZMK HABP2 HCAR1 HCAR2 HCAR3 HERC3 HERC5 HERC6 HES7 HIP1R HLX HPD HRG HSBP1 HSD17B11 HSD17B2 HSD17B6 HSP90AB1 HSPB3 IAPP IARS2 IBSP IGF2BP2 IKZF4 IL17RB IL23A INHBC INHBE INSC IQCF1 IQCF2 IQCF3 IQCF5 IQCF6 IRS1 ITGA1 ITGA2 ITGA7 ITIH1 ITIH3 ITIH4 KCNAB3 KCNJ8 KCTD11 KCTD15 KDM2B KDM6B KIAA0753 KIF5A KLC4 KLHDC3 KMT5A KNG1 KNTC1 KRABD2 LDHB LIPH LRATD2 LRP1 LRP3 LRRC43 LRRC73 LSM14A LYPLAL1 MAD2L1BP MANF MARCHF9 MARK1 MARS1 MASP1 MBD6 MBTPS1 MCIDAS MEA1 MED31 MEPE METTL1 MFF MIP MLXIP MLYCD MMP19 MMRN1 MOCS2 MORN3 MPDU1 MPHOSPH6 MPHOSPH9 MRPL14 MRPL2 MRPS18A MTARC1 MTARC2 MTREX MTRFR MTSS1 MUSTN1 MYH10 MYL6 MYL6B MYO1A NAA38 NAB2 NABP2 NACA NAP1L5 NCOR2 NDEL1 NDUFB9 NDUFS4 NECAB2 NEK4 NEMP1 NEURL4 NFKBIE NHLRC2 NISCH NLGN2 NRAP NSMCE2 NT5DC2 NUDT19 NUDT9 NXPH4 ODF4 OGFOD2 OR10A7 OR10P1 OR2AP1 OR6C1 OR6C2 OR6C3 OR6C4 OR6C6 OR6C65 OR6C68 OR6C70 OR6C74 OR6C75 OR9K2 ORMDL2 OS9 OSGIN1 PA2G4 PAN2 PARP3 PBRM1 PCBP4 PDCD2L PDCD5 PDE3A PDE3B PELO PEPD PER1 PEX39 PEX6 PFAS PHF23 PHF7 PIGY PIMREG PIP4K2C PITPNM2 PITPNM3 PKD2 PLCG2 PLEKHA5 PLEKHS1 PMEL POC1A POLH POLR1C POLR2A PPM1K PPM1M PPP2R5D PRIM1 PRKCD PRPH2 PSMA1 PSMD9 PTCRA PTGES3 PTK7 PYM1 PYROXD1 PYURF R3HDM2 RAB3GAP2 RAB5B RAD54L2 RANGRF RBMS2 RDH16 RDH5 RECQL RFC4 RFT1 RGS9BP RHBDD1 RHOF RHPN2 RILPL1 RILPL2 RNASEK RNF139 RNF222 RNF34 RNF41 RPL26 RPL29 RPL39L RPL41 RPL7L1 RPS26 RRAS2 RRP15 RRP36 RRP9 RSPH9 RSRC2 RTP1 RTP2 RTP4 SARNP SAT2 SBNO1 SCARB1 SCGB2B2 SDR42E1 SDR9C7 SELENOK SEMA3G SENP2 SENP3 SETD1B SFMBT1 SHBG SHMT2 SLC13A5 SLC16A11 SLC16A13 SLC19A3 SLC22A7 SLC25A35 SLC29A1 SLC2A4 SLC30A10 SLC35B2 SLC35G6 SLC38A8 SLC39A5 SLC7A10 SLC7A9 SLCO1A2 SLCO1B1 SLCO1B3 SLCO1B3-SLCO1B7 SLCO1C1 SMARCC2 SNCA SNRNP35 SNX18 SOX15 SPARCL1 SPATS1 SPCS1 SPDYE4 SPEM1 SPEM2 SPP1 SPRYD4 SPX SQLE SRF SST ST6GAL1 STAB1 STAC3 STAT2 STAT6 STIMATE SUOX TAC3 TATDN1 TBCC TBCCD1 TCF7L2 TCTN2 TDRD1 TDRD12 TEKT1 TEX264 TGFB2 TIGD2 TIMELESS TJAP1 TKT TLR9 TM4SF20 TMED2 TMEM102 TMEM107 TMEM120B TMEM151B TMEM256 TMEM41A TMEM63B TMEM65 TMEM88 TMEM95 TMT1B TNFSF12 TNFSF13 TNK1 TNNC1 TP53 TRA2B TRAPPC1 TRIB1 TSFM TSPAN31 TTBK1 TWF2 TXNDC17 TYW2 UBA2 UBC UBR2 UQCC5 VAMP2 VEGFA VPS33A VPS37B VWA2 WASHC5 WDR82 WDR88 WRAP53 WTIP XAF1 XPO5 YBX2 YIPF3 ZBTB39 ZBTB4 ZC3H10 ZCCHC8 ZNF181 ZNF302 ZNF318 ZNF507 ZNF572 ZNF599 ZNF664

Column: mmc2.xlsx-S27-Supplementary_Table_S27_GeneHancer_scores_for_Cross-ancestry_adiponectin-associated_variants
Caption: participant characteristics, genotype and phenotype information, quality control, and imputation can be found in **Table S1**  Tables S1–S42
Genes (647): AACS AARS2 ABCB9 ABCC10 ABCG2 ABHD14A ABHD14B ABLIM1 ABTB3 ACADVL ACAP1 ACKR5 ACSL5 ACTR8 ACY1 ADIPOQ ADRB1 AEBP2 AFAP1L2 AGAP2 AGFG1 AHCYL1 AHSG AIPL1 AKNAD1 ALAS1 ALOX12 ALOX12B ALOX15B ALOXE3 ALX3 AMIGO1 AMPD2 ANKRD27 ANKRD52 APOF ARHGAP9 ARHGEF15 ARHGEF25 ARL15 ARL6IP4 ASCL4 ASGR1 ASGR2 ATE1 ATMIN ATP1B2 ATP23 ATP5F1B ATP6V0A2 ATXN7L2 AURKB AVIL B3GNT4 B4GALNT1 BACC1 BAG3 BAP1 BAZ2A BCL6 BCL6B BCL7A BCO1 BICRAL BLOC1S1 BORCS6 BPNT1 BRI3BP BTBD10 C16orf46 C1orf115 CACNA1D CALCA CALCB CAPN11 CASP7 CCDC186 CCDC62 CCDC92 CCL20 CCNO CD53 CD63 CD68 CDC20B CDC5L CDH13 CDK2 CDK2AP1 CDK4 CDYL2 CEBPA CEBPG CELSR2 CENPN CEP89 CEPT1 CFAP251 CFAP276 CHD3 CHDH CHI3L2 CHIA CHRNB1 CHST8 CIMAP3 CKAP4 CLCC1 CLDN7 CLEC10A CLIP1 CMC2 CMIP CMKLR1 CNKSR3 CNPY2 CNPY3 CNTROB COL4A3 COL4A4 COPB1 COQ10A COXFA4L2 CRIP3 CRY1 CRYGS CS CSF1 CTC1 CTDNEP1 CTDSP2 CUL7 CUL9 CYB561D1 CYB5D1 CYP27B1 CYP2R1 DAW1 DCAF1 DCLRE1A DCTN2 DDIT3 DDX55 DENND2D DENR DGKA DGKG DHX29 DHX37 DIABLO DLG4 DLK2 DMP1 DNAH1 DNAH10 DNAH2 DNAJB11 DNAJC14 DNPH1 DPY19L3 DRAM2 DRC5 DSPP DTX3 DUSP7 DVL2 DYNLRB2 EEF1AKMT3 EEIG2 EFNB3 EIF2B1 EIF4A1 EIF4A2 EIF5A ELAPOR1 ELP5 EPRS1 EPS8L3 ERBB3 ESM1 ESYT1 ETV5 FAAP24 FAM13A FAR1 FBXO39 FBXO5 FETUB FGF11 FGFR2 FHIP2A FICD FNDC7 FST FXR2 GABARAP GAN GARRE1 GCSH GDF11 GLI1 GLS2 GLT8D1 GLYCTK GNAI3 GNAT2 GNL3 GNMT GOLT1B GPATCH1 GPI GPR61 GPR62 GPRIN3 GPS2 GPSM2 GPX8 GRM2 GSTM1 GSTM2 GSTM3 GSTM4 GSTM5 GTF2H3 GTPBP2 GUCY2D GYS2 GZMA GZMK HABP2 HCAR1 HCAR2 HCAR3 HENMT1 HERC3 HERC5 HERC6 HES7 HIP1R HPD HRG HSBP1 HSD17B11 HSD17B13 HSD17B2 HSD17B6 HSDL1 HSP90AB1 HSPB3 IAPP IARS2 IBSP IGF2BP2 IKZF4 IL17RB IL23A IL31 INHBC INHBE INPP5F INSC IPCEF1 IQCF1 IQCF2 IQCF3 IQCF5 IQCF6 IRS1 ISCU ITGA1 ITGA2 ITGA7 ITIH1 ITIH3 ITIH4 KCNA10 KCNA2 KCNA3 KCNAB3 KCNC4 KCNJ8 KCTD11 KCTD15 KDM6B KIAA0753 KIF5A KLC4 KLHDC3 KMT5A KNG1 KNTC1 KRABD2 LAMTOR5 LDHB LIPH LRATD2 LRIF1 LRP1 LRP3 LRRC43 LRRC73 LSM14A LYPLAL1 MAD2L1BP MANF MAP3K13 MARCHF9 MARK1 MARS1 MASP1 MBD6 MBTPS1 MCIDAS MCMBP MEA1 MED31 MEPE METTL1 MFF MIP MLXIP MLYCD MMP19 MMRN1 MOCS2 MORN3 MPDU1 MPHOSPH6 MPHOSPH9 MRPL14 MRPL2 MRPS18A MTARC1 MTARC2 MTERF2 MTREX MTRF1L MTRFR MTSS1 MUSTN1 MYBPHL MYCT1 MYH10 MYL6 MYL6B MYO1A NAA38 NAB2 NABP2 NACA NAP1L5 NCOR2 NDEL1 NDUFB9 NDUFS4 NECAB2 NEK4 NEMP1 NEURL4 NEUROD4 NFKBIE NHLRC2 NISCH NLGN2 NRAP NSMCE2 NSMCE4A NT5DC2 NUAK1 NUDT19 NUDT9 NXPH4 NYAP2 ODF4 OGFOD2 OPRM1 OR10A7 OR10P1 OR2AP1 OR6C1 OR6C2 OR6C3 OR6C4 OR6C6 OR6C65 OR6C68 OR6C70 OR6C74 OR6C75 OR6C76 OR9K2 ORMDL2 OS9 OSGIN1 OVGP1 PA2G4 PAN2 PARP3 PBRM1 PCBP4 PDCD2L PDCD5 PDE3A PDE3B PELO PEPD PER1 PEX39 PEX6 PFAS PHF23 PHF7 PIGY PIMREG PIP4K2C PITPNM2 PITPNM3 PKD2 PLCG2 PLEKHA5 PLEKHS1 PLPP4 PMEL POC1A POLH POLR1C POLR2A POLR3B PPM1K PPM1M PPP2R5D PRDM4 PRIM1 PRKCD PROK1 PRPF38B PRPH2 PSMA1 PSMA5 PSMD9 PSRC1 PTCRA PTGES3 PTH PTK7 PWP1 PYM1 PYROXD1 PYURF R3HDM2 RAB3GAP2 RAB5B RAD54L2 RANGRF RBM15 RBMS2 RDH16 RDH5 RECQL RFC4 RFT1 RFX4 RGS10 RGS17 RGS9BP RHBDD1 RHOF RHPN2 RIC8B RILPL1 RILPL2 RNASEK RNF139 RNF222 RNF41 RPL26 RPL29 RPL39L RPL41 RPL7L1 RPS26 RRAS2 RRP15 RRP36 RRP9 RSPH9 RSRC2 RTP1 RTP2 RTP4 SARNP SARS1 SART3 SAT2 SBNO1 SCARB1 SCGB2B2 SDR42E1 SDR9C7 SEC23IP SELENOK SEMA3G SENP2 SENP3 SETD1B SFMBT1 SHBG SHMT2 SLC13A5 SLC16A11 SLC16A13 SLC16A4 SLC19A3 SLC22A7 SLC25A35 SLC29A1 SLC2A4 SLC30A10 SLC35B2 SLC35G6 SLC38A8 SLC39A5 SLC6A17 SLC7A10 SLC7A9 SLCO1A2 SLCO1B1 SLCO1B3 SLCO1B3-SLCO1B7 SLCO1C1 SMARCC2 SNCA SNRNP35 SNX18 SORT1 SOX15 SPARCL1 SPATS1 SPCS1 SPEM1 SPEM2 SPP1 SPRYD4 SPX SQLE SRF SST ST6GAL1 STAB1 STAC3 STAT2 STAT6 STIMATE STRIP1 STXBP3 SUOX SYNE1 SYPL2 TAC3 TAF13 TATDN1 TBCC TBCCD1 TCF7L2 TCP11L2 TCTN2 TDRD1 TDRD12 TECTB TEKT1 TEX264 TGFB2 TIAL1 TIGD2 TIMELESS TJAP1 TKT TLR9 TM4SF20 TMED2 TMEM102 TMEM107 TMEM119 TMEM120B TMEM151B TMEM167B TMEM256 TMEM263 TMEM41A TMEM63B TMEM65 TMEM88 TMEM95 TMT1B TNFSF12 TNFSF13 TNK1 TNNC1 TP53 TRA2B TRAPPC1 TRIB1 TRUB1 TSFM TSPAN31 TTBK1 TWF2 TXNDC17 TYW2 UBA2 UBC UBL4B UBR2 UQCC5 VAMP2 VEGFA VIP VPS33A VPS37B VTI1A VWA2 WASHC5 WDR11 WDR47 WDR77 WDR82 WDR88 WRAP53 WSCD1 WSCD2 WTIP XAF1 XPO5 YBX2 YIPF3 ZBTB39 ZBTB4 ZC3H10 ZCCHC8 ZDHHC6 ZNF181 ZNF302 ZNF318 ZNF507 ZNF572 ZNF599 ZNF664

Column: mmc2.xlsx-S27-Unnamed_1
Caption: participant characteristics, genotype and phenotype information, quality control, and imputation can be found in **Table S1**  Tables S1–S42
Genes (646): AACS AARS2 ABCB9 ABCC10 ABCG2 ABHD14A ABHD14B ABLIM1 ABTB3 ACADVL ACAP1 ACKR5 ACSL5 ACTR8 ACY1 ADIPOQ ADRB1 AEBP2 AFAP1L2 AGAP2 AGFG1 AHCYL1 AHSG AIPL1 AKNAD1 ALAS1 ALOX12 ALOX12B ALOX15B ALOXE3 ALX3 AMIGO1 AMPD2 ANKRD27 ANKRD52 APOF ARHGAP9 ARHGEF15 ARHGEF25 ARL15 ARL6IP4 ASCL4 ASGR1 ASGR2 ATE1 ATMIN ATP1B2 ATP23 ATP5F1B ATP6V0A2 ATXN7L2 AURKB AVIL B3GNT4 B4GALNT1 BACC1 BAG3 BAP1 BAZ2A BCL6 BCL6B BCL7A BCO1 BICRAL BLOC1S1 BORCS6 BPNT1 BRI3BP BTBD10 C16orf46 C17orf100 C1orf115 CACNA1D CALCA CALCB CAPN11 CASP7 CCDC186 CCDC62 CCDC92 CCL20 CCNO CD53 CD63 CD68 CDC20B CDC5L CDH13 CDK2 CDK2AP1 CDK4 CDYL2 CEBPA CEBPG CELSR2 CENPN CEP89 CEPT1 CFAP251 CFAP276 CHD3 CHDH CHI3L2 CHIA CHRNB1 CHST8 CIMAP3 CKAP4 CLCC1 CLDN7 CLEC10A CLIP1 CMC2 CMIP CMKLR1 CNKSR3 CNPY2 CNPY3 CNTROB COL4A3 COL4A4 COPB1 COQ10A COXFA4L2 CRIP3 CRY1 CRYGS CS CSF1 CTC1 CTDNEP1 CTDSP2 CUL7 CUL9 CYB561D1 CYB5D1 CYP27B1 CYP2R1 DAW1 DCAF1 DCLRE1A DCP1A DCTN2 DDIT3 DDX55 DENND2D DENR DGKA DGKG DHX29 DHX37 DIABLO DLG4 DLK2 DMP1 DNAH1 DNAH10 DNAH2 DNAJB11 DNAJC14 DNPH1 DPY19L3 DRAM2 DRC5 DSPP DTX3 DUSP7 DVL2 DYNLRB2 EEF1AKMT3 EEIG2 EFNB3 EIF2B1 EIF4A1 EIF4A2 EIF5A ELAPOR1 ELP5 EPRS1 EPS8L3 ERBB3 ESM1 ESYT1 ETV5 FAAP24 FAM13A FAR1 FBXO39 FBXO5 FETUB FGF11 FGFR2 FHIP2A FICD FNDC7 FST FXR2 GABARAP GAN GARRE1 GCSH GDF11 GLI1 GLS2 GLT8D1 GLYCTK GNAI3 GNAT2 GNL3 GNMT GOLT1B GPATCH1 GPI GPR61 GPR62 GPRIN3 GPS2 GPSM2 GPX8 GRM2 GSTM1 GSTM2 GSTM3 GSTM4 GSTM5 GTF2H3 GTPBP2 GUCY2D GYS2 GZMA GZMK HABP2 HCAR1 HCAR2 HCAR3 HENMT1 HERC3 HERC5 HERC6 HES7 HIP1R HPD HRG HSBP1 HSD17B11 HSD17B13 HSD17B2 HSD17B6 HSDL1 HSP90AB1 HSPB3 IAPP IARS2 IBSP IGF2BP2 IKZF4 IL17RB IL23A IL31 INHBC INHBE INPP5F INSC IPCEF1 IQCF1 IQCF2 IQCF3 IQCF5 IQCF6 IRS1 ISCU ITGA1 ITGA2 ITGA7 ITIH1 ITIH3 ITIH4 KCNA10 KCNA2 KCNA3 KCNAB3 KCNC4 KCNJ8 KCTD11 KCTD15 KDM6B KIAA0753 KIF5A KLC4 KLHDC3 KMT5A KNG1 KNTC1 KRABD2 LAMTOR5 LDHB LIPH LRATD2 LRIF1 LRP1 LRP3 LRRC43 LRRC73 LSM14A LYPLAL1 MAD2L1BP MANF MAP3K13 MARK1 MASP1 MBD6 MBTPS1 MCIDAS MCMBP MEA1 MED31 MEPE METTL1 MFF MIP MLXIP MLYCD MMP19 MMRN1 MOCS2 MORN3 MPDU1 MPHOSPH6 MPHOSPH9 MRPL14 MRPL2 MRPS18A MTERF2 MTREX MTRF1L MTRFR MTSS1 MUSTN1 MYBPHL MYCT1 MYH10 MYL6 MYL6B MYO1A NAA38 NAB2 NABP2 NACA NAP1L5 NCOR2 NDEL1 NDUFB9 NDUFS4 NECAB2 NEK4 NEMP1 NEURL4 NEUROD4 NFKBIE NHLRC2 NISCH NLGN2 NRAP NSMCE2 NSMCE4A NT5DC2 NUAK1 NUDT19 NUDT9 NXPH4 NYAP2 ODF4 OGFOD2 OPRM1 OR10A7 OR10P1 OR2AP1 OR6C1 OR6C2 OR6C3 OR6C4 OR6C6 OR6C65 OR6C68 OR6C70 OR6C74 OR6C75 OR6C76 OR9K2 ORAI1 ORMDL2 OS9 OSGIN1 OVGP1 PA2G4 PAN2 PARP3 PBRM1 PCBP4 PDCD2L PDCD5 PDE3A PDE3B PELO PEPD PER1 PEX39 PEX6 PFAS PHF23 PHF7 PIGY PIMREG PIP4K2C PITPNM2 PITPNM3 PKD2 PLCG2 PLEKHA5 PLEKHS1 PLPP4 PMEL POC1A POLH POLR1C POLR2A POLR3B PPM1K PPM1M PPP2R5D PRDM4 PRIM1 PRKCD PROK1 PRPF38B PRPH2 PSMA1 PSMA5 PSMD9 PSRC1 PTCRA PTGES3 PTH PTK7 PWP1 PYM1 PYROXD1 PYURF R3HDM2 RAB3GAP2 RAB5B RAD54L2 RANGRF RBM15 RBM15B RBMS2 RDH16 RDH5 RECQL RFC4 RFLNA RFT1 RFX4 RGS10 RGS17 RGS9BP RHBDD1 RHOF RHPN2 RIC8B RILPL1 RILPL2 RNASEK RNF139 RNF222 RNF41 RPL26 RPL29 RPL39L RPL41 RPL7L1 RPS26 RRAS2 RRP15 RRP36 RRP9 RSPH9 RSRC2 RTP1 RTP2 RTP4 SARNP SART3 SAT2 SBNO1 SCARB1 SCGB2B2 SDR42E1 SDR9C7 SEC23IP SELENOK SEMA3G SENP2 SENP3 SETD1B SFMBT1 SHBG SHMT2 SLC13A5 SLC16A11 SLC16A13 SLC16A4 SLC19A3 SLC22A7 SLC25A35 SLC29A1 SLC2A4 SLC30A10 SLC35B2 SLC35G6 SLC38A8 SLC39A5 SLC6A17 SLC7A10 SLC7A9 SLCO1A2 SLCO1B1 SLCO1B3 SLCO1C1 SMARCC2 SNCA SNRNP35 SNX18 SORT1 SOX15 SPARCL1 SPATS1 SPCS1 SPEM1 SPEM2 SPP1 SPRYD4 SPX SQLE SRF SST ST6GAL1 STAB1 STAC3 STAT2 STAT6 STIMATE STRIP1 STXBP3 SUOX SYNE1 SYPL2 TAC3 TAF13 TATDN1 TBCC TBCCD1 TCF7L2 TCP11L2 TCTN2 TDRD1 TDRD12 TECTB TEKT1 TEX264 TGFB2 TIAL1 TIGD2 TIMELESS TJAP1 TKT TLR9 TM4SF20 TMED2 TMEM102 TMEM107 TMEM119 TMEM120B TMEM151B TMEM167B TMEM256 TMEM263 TMEM41A TMEM63B TMEM65 TMEM88 TMEM95 TMT1B TNFSF12 TNFSF13 TNK1 TNNC1 TP53 TRA2B TRAPPC1 TRIB1 TRUB1 TSFM TSPAN31 TTBK1 TWF2 TXNDC17 TYW2 UBA2 UBC UBL4B UBR2 UQCC5 VAMP2 VEGFA VIP VPS33A VPS37B VTI1A VWA2 WASHC5 WDR11 WDR47 WDR77 WDR82 WDR88 WRAP53 WSCD1 WSCD2 WTIP XAF1 XPO5 YBX2 YIPF3 ZBTB39 ZBTB4 ZC3H10 ZCCHC8 ZDHHC6 ZNF181 ZNF302 ZNF318 ZNF507 ZNF572 ZNF599 ZNF664

Column: mmc2.xlsx-S28-Supplementary_Table_S28_GeneHancer_scores_for_European-ancestry_adiponectin-associated_variants
Caption: participant characteristics, genotype and phenotype information, quality control, and imputation can be found in **Table S1**  Tables S1–S42
Genes (547): AACS AARS2 ABCB9 ABCC10 ABCG2 ABHD14A ABHD14B ABLIM1 ACADVL ACAP1 ACKR5 ACTR8 ACY1 ADIPOQ ADRB1 AEBP2 AFAP1L2 AGAP2 AGFG1 AHSG AIPL1 ALAS1 ALOX12 ALOX12B ALOX15B ALOXE3 ANAPC5 ANKRD27 ANKRD52 APOF ARHGAP9 ARHGEF15 ARHGEF25 ARL15 ARL6IP4 ASGR1 ASGR2 ATMIN ATP1B2 ATP23 ATP5F1B ATP6V0A2 AURKB AVIL B3GNT4 B4GALNT1 BACC1 BAP1 BAZ2A BCL6 BCL6B BCL7A BCO1 BICRAL BLOC1S1 BMAL1 BORCS6 BPNT1 BRI3BP BTBD10 C16orf46 C1orf115 CACNA1D CALCA CALCB CAMKK2 CAPN11 CASP7 CCDC186 CCDC42 CCDC62 CCDC92 CCNO CD63 CD68 CDC20B CDC5L CDH13 CDK2 CDK2AP1 CDK4 CDYL2 CEBPA CEBPG CENPN CEP89 CFAP251 CHD3 CHDH CHRNB1 CHST8 CLDN7 CLEC10A CLIP1 CMC2 CMIP CNPY2 CNPY3 CNTROB COL4A3 COL4A4 COPB1 COQ10A COXFA4L2 CRIP3 CRYGS CS CTC1 CTDNEP1 CTDSP2 CUL7 CUL9 CYB5D1 CYP27B1 CYP2R1 DCAF1 DCLRE1A DCTN2 DDIT3 DDX55 DENR DGKA DGKG DHX29 DHX37 DIABLO DLG4 DLK2 DMP1 DNAH1 DNAH10 DNAH2 DNAJB11 DNAJC14 DNPH1 DOCK10 DPY19L3 DRC5 DSPP DTX3 DUSP7 DVL2 DYNLRB2 EEF1AKMT3 EFNB3 EIF2B1 EIF4A1 EIF4A2 EIF5A ELP5 EPRS1 ERBB3 ESM1 ESYT1 ETV5 FAAP24 FAM13A FAR1 FBXO39 FETUB FGF11 FST FXR2 GABARAP GAN GARRE1 GCSH GDF11 GLI1 GLS2 GLT8D1 GLYCTK GNL3 GNMT GOLT1B GPATCH1 GPI GPR62 GPRIN3 GPS2 GPX8 GRM2 GTF2H3 GTPBP2 GUCY2D GYS2 GZMA GZMK HABP2 HCAR1 HCAR2 HCAR3 HERC3 HERC5 HERC6 HES7 HIP1R HLX HPD HRG HSBP1 HSD17B11 HSD17B2 HSD17B6 HSP90AB1 HSPB3 IAPP IARS2 IBSP IGF2BP2 IKZF4 IL17RB IL23A IL31 INHBC INHBE INSC IQCF1 IQCF2 IQCF3 IQCF5 IQCF6 IRS1 ITGA1 ITGA2 ITGA7 ITIH1 ITIH3 ITIH4 KCNAB3 KCNJ8 KCTD11 KCTD15 KDM2B KDM6B KIAA0753 KIF5A KLC4 KLHDC3 KMT5A KNG1 KNTC1 KRABD2 LDHB LIPH LRATD2 LRP1 LRP3 LRRC43 LRRC73 LSM14A LYPLAL1 MAD2L1BP MANF MARCHF9 MARK1 MARS1 MASP1 MBD6 MBTPS1 MCIDAS MEA1 MED31 MEPE METTL1 MFF MIP MLXIP MLYCD MMP19 MMRN1 MOCS2 MORN3 MPDU1 MPHOSPH6 MPHOSPH9 MRPL14 MRPL2 MRPS18A MTARC1 MTARC2 MTREX MTRFR MTSS1 MUSTN1 MYH10 MYL6 MYL6B MYO1A NAA38 NAB2 NABP2 NACA NAP1L5 NCOR2 NDEL1 NDUFB9 NDUFS4 NECAB2 NEK4 NEMP1 NEURL4 NFKBIE NHLRC2 NISCH NLGN2 NRAP NSMCE2 NT5DC2 NUDT19 NUDT9 NXPH4 NYAP2 ODF4 OGFOD2 OR10A7 OR10P1 OR2AP1 OR6C1 OR6C2 OR6C3 OR6C4 OR6C6 OR6C65 OR6C68 OR6C70 OR6C74 OR6C75 OR6C76 OR9K2 ORMDL2 OS9 OSGIN1 PA2G4 PAN2 PARP3 PBRM1 PCBP4 PDCD2L PDCD5 PDE3A PDE3B PELO PEPD PER1 PEX39 PEX6 PFAS PHF23 PHF7 PIGY PIMREG PIP4K2C PITPNM2 PITPNM3 PKD2 PLCG2 PLEKHA5 PLEKHS1 PMEL POC1A POLH POLR1C POLR2A PPM1K PPM1M PPP2R5D PRIM1 PRKCD PRPH2 PSMA1 PSMD9 PTCRA PTGES3 PTH PTK7 PYM1 PYROXD1 PYURF R3HDM2 RAB3GAP2 RAB5B RAD54L2 RANGRF RBMS2 RDH16 RDH5 RECQL RFC4 RFT1 RGS9BP RHBDD1 RHOF RHPN2 RILPL1 RILPL2 RNASEK RNF139 RNF222 RNF34 RNF41 RPL26 RPL29 RPL39L RPL41 RPL7L1 RPS26 RRAS2 RRP15 RRP36 RRP9 RSPH9 RSRC2 RTP1 RTP2 RTP4 SARNP SAT2 SBNO1 SCARB1 SCGB2B2 SDR42E1 SDR9C7 SELENOK SEMA3G SENP2 SENP3 SETD1B SFMBT1 SHBG SHMT2 SLC13A5 SLC16A11 SLC16A13 SLC19A3 SLC22A7 SLC25A35 SLC29A1 SLC2A4 SLC30A10 SLC35B2 SLC35G6 SLC38A8 SLC39A5 SLC7A10 SLC7A9 SLCO1A2 SLCO1B1 SLCO1B3 SLCO1B3-SLCO1B7 SLCO1C1 SMARCC2 SNCA SNRNP35 SNX18 SOX15 SPARCL1 SPATS1 SPCS1 SPDYE4 SPEM1 SPEM2 SPP1 SPRYD4 SPX SQLE SRF SST ST6GAL1 STAB1 STAC3 STAT2 STAT6 STIMATE SUOX TAC3 TATDN1 TBCC TBCCD1 TCF7L2 TCTN2 TDRD1 TDRD12 TEKT1 TEX264 TGFB2 TIGD2 TIMELESS TJAP1 TKT TLR9 TM4SF20 TMED2 TMEM102 TMEM107 TMEM120B TMEM151B TMEM256 TMEM41A TMEM63B TMEM65 TMEM88 TMEM95 TMT1B TNFSF12 TNFSF13 TNK1 TNNC1 TP53 TRA2B TRAPPC1 TRIB1 TSFM TSPAN31 TTBK1 TWF2 TXNDC17 TYW2 UBA2 UBC UBR2 UQCC5 VAMP2 VEGFA VPS33A VPS37B VWA2 WASHC5 WDR82 WDR88 WRAP53 WTIP XAF1 XPO5 YBX2 YIPF3 ZBTB39 ZBTB4 ZC3H10 ZCCHC8 ZNF181 ZNF302 ZNF318 ZNF507 ZNF572 ZNF599 ZNF664
